Paper: PMC12711661
Source: Rummagene, which extracts columns of genes from supplementary tables. Genes are given as human symbols even where the study used another organism, and not in the table's order.

Column: mmc2.xlsx-Supplementary_Figure_Gene_Signa-Unnamed_2
Genes (28): BTLA, CD28, CMKLR1, CCR8, CDH2, CD27, ANGPT1, CCL2, BLK, ADAMTS4, ARG1, CD163, CIITA, CD8A, CCR4, COL11A1, CD177, CCL3, CCL15, AURKA, CD160, CDH5, CD40LG, CCL11, IL10, CCL1, B2M, ACTA2

Column: mmc2.xlsx-Supplementary_Figure_Gene_Signa-Unnamed_3
Genes (29): COL1A1, CTSG, ADAMTS5, CCR3, CD68, IL10, ANGPT2, HLA-A, CD8B, CCL7, IL12A, SNAI1, CD226, AURKB, CD274, CD19, CCL4, HLA-DMA, CD3D, CCL26, CCL17, IL22, IFNA2, CD28, IFNG, CYBB, CTLA4, CD248, CLEC14A

Column: mmc2.xlsx-Supplementary_Figure_Gene_Signa-Unnamed_4
Genes (29): CD40, CCL5, CXCL1, EOMES, CSF1R, CXCR1, CD22, ENG, HLA-B, COL1A2, IDO1, IL12B, CCL8, IL12RB2, SNAI2, HLA-DMB, CCL22, FOXP3, BUB1, CA9, CDH5, IL13, CD3E, CD244, IL6, CTLA4, CSF1, COL1A1, IFNB1

Column: mmc2.xlsx-Supplementary_Figure_Gene_Signa-Unnamed_5
Genes (28): CD79A, CXCR2, CD3G, CCR2, CCNB1, IKZF2, IL1B, FASLG, CXCL2, IL2, HLA-C, HLA-DPA1, TWIST1, CSF1R, FLT1, HAVCR2, EOMES, CD40LG, CXCL5, IL4, MIF, COL3A1, COL1A2, CX3CL1, IL21, CCL28, LOX, IL10

Column: mmc2.xlsx-Supplementary_Figure_Gene_Signa-Unnamed_6
Genes (28): CSF2, CCR10, TNF, IL4I1, IL5, TGFB1, KDR, FGFBP2, CXCL8, NLRC5, CD79B, COL5A1, CD5, MMP1, CD70, COL4A1, CX3CR1, ELANE, IKZF4, CSF1, LAG3, IL21, HLA-DPB1, CXCL5, CCND1, TWIST2, GNLY, IL23A

Column: mmc2.xlsx-Supplementary_Figure_Gene_Signa-Unnamed_7
Genes (28): TAP1, CD80, CXCL8, CXCL10, COL6A1, IRF5, GNLY, STAT4, CSF1R, CCNE1, PDCD1, IL6, MMP11, TNFSF10, ITK, GZMA, CSF2RA, ZEB1, CXCR2, MRC1, COL5A1, CCR4, CR2, FCGR3B, MMRN1, TGFB2, IL10, HLA-DQA1

Column: mmc2.xlsx-Supplementary_Figure_Gene_Signa-Unnamed_8
Genes (25): FFAR2, FCRL5, XCL1, MMRN2, TAP2, CSF3, CCR8, CXCR1, MSR1, GZMB, TGFB3, COL6A2, MMP12, ELN, CXCL11, NOS2, TNFRSF18, PDCD1LG2, PTGS2, FLT1, HLA-DQB1, ZEB2, CDK2, CD83, TBX21

Column: mmc2.xlsx-Supplementary_Figure_Gene_Signa-Unnamed_9
Genes (21): TIGIT, XCR1, CD86, MMP2, CETN3, TAPBP, NCOR2, SIGLEC1, NOS3, GZMK, SOCS3, GZMH, HLA-DRA, KDR, CXCR2, CSF3R, COL6A3, MS4A1, FN1, CXCL9, MPO

Column: mmc2.xlsx-Supplementary_Figure_Gene_Signa-Unnamed_10
Genes (15): TRAT1, PDGFC, TNF, PGLYRP1, CXCL12, CXCR3, MMP3, VCAM1, PAX5, HLA-DRB1, IFNG, E2F1, LAMA3, VSIR, ICOS

Column: mmc2.xlsx-Supplementary_Figure_Gene_Signa-Unnamed_11
Genes (12): ICOSLG, CXCL5, ESCO2, PRTN3, KIR2DL4, FAP, STAP1, PRF1, VWF, MMP7, PGF, LAMB3

Column: mmc2.xlsx-Supplementary_Figure_Gene_Signa-Unnamed_12
Genes (10): MMP9, FBLN1, TNFRSF13B, MCM2, LAMC2, KLRC2, TEK, CXCL8, TNFRSF4, TBX21

Column: mmc2.xlsx-Supplementary_Figure_Gene_Signa-Unnamed_13
Genes (10): FGF2, ZAP70, VEGFA, TNFRSF13C, MCM6, TNFRSF9, CXCR2, LGALS7, KLRF1, PLOD2

Column: mmc2.xlsx-Supplementary_Figure_Gene_Signa-Unnamed_14
Genes (8): MKI67, CXCR4, LRP1, TNFRSF17, LGALS9, VEGFB, KLRK1, TNFSF4

Column: mmc2.xlsx-Supplementary_Figure_Gene_Signa-Unnamed_15
Genes (7): VEGFC, MYBL2, TNFSF9, LUM, NCR1, TNC, IL6

Column: mmc2.xlsx-Supplementary_Figure_Gene_Signa-Unnamed_16
Genes (6): MFAP5, NCR3, VWF, PLK1, IL6R, VTN

Column: mmc2.xlsx-Gene_Description-Supplementary_Table_S9_The_29_functional_gene_expression_signatures_used_for_the_TME_classification_platform_Related_to_Figure_1
Genes (249): TNFSF4, CXCR1, PRTN3, HLA-DMB, CXCL12, KIR2DL4, PLOD2, ADAMTS4, IKZF2, ELN, ELANE, IL6R, LGALS9, FCRL5, CCL3, COL4A1, HLA-DPB1, MYBL2, TNFSF10, CCL11, COL11A1, MMRN1, PDGFRA, CCL7, FN1, LOX, CD28, ARG1, FLT1, MIF, TNFRSF4, KDR, ICOSLG, CD274, CCL8, TGFB2, IL2, TGFB3, CD160, SNAI2, CA9, IL13, LAMB3, CXCL5, IL1B, CD248, BUB1, CCL26, CXCL1, IL4I1, KLRF1, CD27, FGFBP2, VEGFC, COL3A1, SOCS3, COL5A1, CYBB, PLK1, TNF, COL6A2, ADAMTS5, CD79A, CCR4, NLRC5, CXCR2, CD70, MS4A1, CCND1, ESCO2, PAX5, HLA-C, IL10, CCL15, SIGLEC1, NCOR2, CCR2, CXCL8, TRAT1, CMKLR1, CCL4, PGF, CD40LG, PGLYRP1, CSF3R, CD3D, PDGFRB, MMP7, TNC, TAPBP, TGFB1, FOXP3, LAMA3, CTLA4, HLA-DRB1, CD5, MPO, XCL1, CCL2, CCL5, GNLY, CTSG, CDK2, ACTA2, CD79B, LRP1, IL12RB2, B2M, GZMB, TNFRSF13B, CCR3, ZAP70, TAP2, CCNE1, CD3E, ANGPT1, GZMH, FFAR2, CXCL10, GZMA, MMP11, CSF2, CD226, CD19, TNFRSF13C, CSF1, IL4, IL5, TNFSF9, COL1A1, IL23A, HLA-DMA, HLA-DRA, LAG3, MSR1, BTLA, LUM, FGF2, MFAP5, E2F1, CCL28, XCR1, MMRN2, IFNA2, KLRC2, HLA-DQA1, VCAM1, HLA-DQB1, CCL22, CXCL9, ITK, CSF1R, HLA-A, COL6A3, CXCL11, FBLN1, ANGPT2, HLA-DPA1, PDCD1, AURKB, IFNG, CSF2RA, IL12A, CD177, CD22, MMP1, VEGFA, CD8A, CSF3, NOS3, NOS2, IL6, MCM2, PTGS2, CD8B, CD83, VEGFB, CETN3, CX3CR1, MRC1, CCR10, COL6A1, CXCL2, TEK, NKG7, CXCR3, FCGR3B, CCNB1, TNFRSF17, SH2D1B, HAVCR2, BLK, PDGFC, EOMES, CD40, LAMC2, IL22, IL12B, CXCR4, TNFRSF9, MKI67, PRF1, ICOS, MMP9, TWIST1, NCR3, TIGIT, CD244, VTN, CD86, ENG, PDCD1LG2, CLEC14A, CDH5, CCL17, CD3G, CD80, MCM6, SNAI1, CX3CL1, CD163, CD68, IDO1, NCR1, LGALS7, CIITA, CCL1, IFNB1, KLRK1, COL1A2, STAT4, HLA-B, CCR8, MMP3, STAP1, CR2, IL21, VWF, FAP, TAP1, MMP2, MMP12, TBX21, IRF5, GZMK, AURKA, TNFRSF18, IKZF4, FASLG
